Gene lists read by software from the paper's tables and supplementary files (Rummagene). Names were converted to human gene symbols, whatever the organism studied; row order is not kept.

Genes (20): PLA2G6, ARHGAP32, SIK3, MACROD2, PDE3A, DOCK9, SMARCA4, SKAP1, FUT8, DIAPH3, GMIP, ZMYM2, RAB8A, MPPED2, MYRF, SPECC1, NYNRIN, DENND5B, USP8, NECTIN2
Column: v1.xml-Table_2-Genes

Paper: PMC7394724
